Paper: PMC8526619
Gene lists read by software from the paper's tables and supplementary files (Rummagene). Names were converted to human gene symbols, whatever the organism studied; row order is not kept.

Column: 41398_2021_1645_MOESM1_ESM.docx-0-DarkREd
Caption: with connectivity less than −5 were considered as outliers and were excluded (Supplementary Fig. **1A**)  Supplementary Material
Genes (48): C2orf78, ZPBP, KRTAP19-7, TEX48, CFAP91, OR5H1, USP17L19, SPATA31F3, USP17L13, GOLGA6A, POTEI, USP17L7, SCGN, OR4C12, TP53TG3D, USP17L4, EMC8, OR11H1, USP17L1, OR7D2, TCP11, ERICH2, CXorf66, OR52N2, OR6C1, CYP4Z1, PSAPL1, POTEC, CNTNAP4, SLITRK6, DNASE2, OR4N2, OR11H12, KRTAP1-5, POTEE, MRGPRX3, OR2Y1, USP17L17, LRRC15, ZNF442, USP17L15, IFNA4, OR6C74, PALMD, OR51T1, USP17L10, ZNF705G, OR11H2

Column: 41398_2021_1645_MOESM1_ESM.docx-0-DarkGrey
Caption: with connectivity less than −5 were considered as outliers and were excluded (Supplementary Fig. **1A**)  Supplementary Material
Genes (40): CAMLG, EID1, RPL22, BEX4, TAF12, CMPK1, ERP29, LAMTOR5, SKP1, GSTO1, TMSB10, HTATIP2, SDHD, NHS, BRK1, H2AZ1, TMEM60, MPC1, TMSB4Y, NDUFA12, SDF2, SUMO2, UQCRFS1, SELENOS, POLR3GL, SELENOF, GPN3, ABRACL, RPS10-NUDT3, ACP1, SF3B6, RPAP1, SRP14, MED30, TMEM14B, TMSB4X, DUT, DYNLL1, PSMB5, SDHAF3

Column: 41398_2021_1645_MOESM1_ESM.docx-0-DarkTurquoise
Caption: with connectivity less than −5 were considered as outliers and were excluded (Supplementary Fig. **1A**)  Supplementary Material
Genes (46): BLNK, FCRL2, CD200, TSPAN13, PAX5, BCL7A, PLPP5, NIBAN3, LARGE2, DENND5B, FCRL1, BHLHE41, HLA-DOB, PARM1, FCRL5, OSBPL10, MS4A1, FAM177B, TCF4, SLC6A16, PNOC, BACH2, CD72, PLEKHG1, CD79A, CD40, ZNF318, P2RX5, EBF1, VPREB3, BCL11A, KLHL14, TCL1A, KCNH8, AFF3, CXCR5, CIITA, CD180, BLK, FCER2, CD79B, COL19A1, PKIG, HLA-DOA, SPRY1, ZNF860
